Paper: PMC7860633
Gene lists read by software from the paper's tables and supplementary files (Rummagene). Names were converted to human gene symbols, whatever the organism studied; row order is not kept.

Column: 40478_2021_1118_MOESM1_ESM.docx-0-Gene2
Caption: Gene fusion transcripts involving the FOXR2 gene were detected in all **1**  Additional file 1
Genes (5): FOXR2 TM7SF3 PCSK5 FRMD4A TCF12

Column: 40478_2021_1118_MOESM1_ESM.docx-2-Gene
Caption: Gene fusion transcripts involving the FOXR2 gene were detected in all **1**  Additional file 1
Genes (97): FBLL1 C17orf58 ATP8A2 C1QTNF4 WDR46 SPPL3 EPCAM PFDN2 RBPJ TBC1D30 RAB3A GDAP1L1 IQSEC3 C1QL1 PRKG2 BMP8B EVPL NDUFB9 CHRNB2 ANKRD55 TSG101 MMP24 RASGRF1 RELL2 ATP6V1A SV2A AKR1E2 SMARCD1 RNF150 FAM184B COX7A2 CXADR GREM1 RGMB POLR3D FBXO45 LEPROTL1 METTL2A FAM32A GSTA4 ATAT1 NLGN1 MRPS23 KCNS3 KCNJ9 FABP6 SMAP2 TOMM20 DNM3 ZNF648 SHISA7 KIT RGR TOMM70 ATP6V1G2 DERL1 PFN2 GAL3ST1 HCAR1 COL9A2 ADAMTS20 MVB12B PAFAH1B1 GABRB3 CYP4X1 KLRC2 SSR2 NCAM1 KCNAB1 EIF2B1 SCAMP5 FOXR2 SYN1 LIN7C MFAP3 STS NXPH1 PSMD13 KCNIP2 DPYSL3 SPHKAP TOMM22 UBL7 MATN4 GLRA3 NDRG3 NREP TMEM33 SH3BP5L SOX10 TNR FGF14 CAMK2N2 RPAIN LANCL1 GDAP1 SMTNL2

Column: 40478_2021_1118_MOESM1_ESM.docx-7-Gene
Caption: Gene fusion transcripts involving the FOXR2 gene were detected in all **1**  Additional file 1
Genes (95): PTGR1 DRC11 REEP3 PTPN12 TSHR KAT2B OBSCN DIPK1A ANKRD13B TENM3 FOXR2 NT5E AASS MTA1 ADCYAP1 GPSM1 DLX6 USP27X NHP2 CACNA1E ANKRD55 EIF4EBP1 KCNA5 RPL18 SMAD9 CFAP70 RPS11 CHRNB2 RPS21 LGR5 TFR2 COCH AP3B2 GPC3 CDK6 ZSWIM5 MEGF6 RGMB TSC2 RNF150 COL2A1 GEMIN4 TMEM87B RPS5 CELF3 EFNA5 INPPL1 PDGFC SLC32A1 CNST NIPSNAP1 DLX5 GARIN1A FAXC H2AC25 RPL19 BCL11B ENDOD1 ELAVL2 TCF4 TBC1D30 NKX2-1 GPR12 STXBP3 GDAP1L1 CDH8 WIF1 HRH3 REST POLN GLRA3 ADAM9 FAM163A NFIB STK26 EFCAB14 CDHR1 RAB3IP CPM TSPAN2 LEPROT SLC6A9 POLR1E CYB5R2 RAC3 TFB2M WNK2 HCAR1 TENM2 CUX2 DGKB SCD PTGIS SMTNL2 TOP1MT
